Source: Rummagene, which extracts columns of genes from supplementary tables. Genes are given as human symbols even where the study used another organism, and not in the table's order.

Genes (2444): NQO1, DMPK, HEY1, PDE10A, RRM1, ERCC8, LYN, ARHGAP1, DNM1L, COL3A1, RARRES2, MUC1, LAMP1, ALYREF, CRYBB1, C4B, AGO2, NPC1, ALX4, AKT3, MCPH1, PCK2, SH3TC2, GPX3, ODAD2, RB1, CHRNA4, ATF6B, SORL1, B4GALT1, CXCR3, CCND2, SMARCAL1, TCN2, PGBD3, SMAD5, FMN1, CRTAP, ACACA, CISD2, MYLK, CISH, PYCR1, PTS, IGFBP1, TGIF1, DCK, SLC26A5, EDNRB, DPP6, MT1E, GP1BA, SOCS1, FGF8, TNFSF11, SLC16A1, VTN, VIM, FCGR3A, CTLA4, SLC25A22, TNMD, HIF1A, TBX5, TBXA2R, TACR3, CNOT1, SNIP1, PUF60, CCL4, MSH5, TSC1, BACE1, KLF4, SLC12A1, TFE3, HSPD1, OLR1, TNNT2, CEBPD, TNFSF13B, FTL, CERKL, MSH2, VLDLR, FEN1, MTRR, PTPA, FANCA, GLO1, ANGPTL4, UBQLN2, MSX1, CSF2, C2, GABRG2, TMEM127, NFE2L1, SSTR2, IHH, IGHMBP2, SLC25A13, CDK8, GLUD1, CR1, EGR1, PTGS2, GIGYF2, FOXG1, IL1RN, TNFSF10, PSMB9, ADAM17, PTHLH, CUL3, IGF2, C5, PUM1, IL22, RPL26, SLC12A5, C1R, MSN, ATP1A3, CDH2, ATF2, TFEB, LRP5, ALG8, H2AX, GRIA1, TWIST2, RP1L1, TNFRSF10C, LIG3, SETD2, SLC12A6, C7, TAGLN, ABCD3, CASP8, KIF1B, EYA4, SERPINF1, GLS, SOAT1, HLA-DQA1, RDH5, HDAC6, RPL35A, CYP2A6, NAA10, ZFP36L2, USF1, HTT, AGTR2, PTGS1, MSX2, TFG, ZBTB20, TERT, DHX9, CSF3, TFR2, KLK2, CRY2, CCN1, CYP1A2, MUTYH, NAMPT, BLZF1, MAPK9, HMGB2, LYST, IVL, TAC1, SOX10, FLVCR1, HNF1A, ACAN, ROM1, IL2RG, PTGDS, PLEKHA1, RECQL4, PRPH2, TRIM63, BAX, SYNE1, MMP14, DKC1, DGAT1, COMT, NFATC2, C6, DEPDC5, GCH1, IDO1, IGF1R, ATXN1, FANCD2, LCAT, ITGB4, HADHA, IL5, RPL35, LAMA2, F8, ATP2A2, SDHB, TRAF2, BRD2, BDNF, TLR7, CTCFL, NOS2, JUN, IREB2, ETFA, NFKBIZ, PCNT, PRDM2, CACNA1D, FXN, HSPA4, PLK1, BMPR1B, PDE4A, GJA8, PECAM1, KRT5, SFTA3, RAC1, MMP3, NPPB, PCCB, GSTM1, RXRB, CHRM2, MIP, HSPA1L, ELP4, CD4, RET, RARB, GRM7, VSX2, ARMS2, CALCA, PCK1, MS4A1, KIR3DL1, EEF1E1, TRPM3, RAB9B, RBFOX1, TIMP3, CCND1, ADRA2A, STUB1, SRSF1, NDUFS7, ATN1, WNT1, POLR3A, CLOCK, RHD, IL7, TRAF1, EMD, SLC16A8, PPP1R15A, PRND, CUL1, NPY, GDF6, CD36, TBL1XR1, ATXN3, MLH1, CXCR2, CFHR2, STAT4, KLK4, BHLHE41, POU1F1, GCLC, DYNC2H1, BFSP2, PROP1, TIMP1, CYP21A2, MMP12, LRP2, DDX11, TRPM7, F5, KCNV2, APOE, VCAN, APTX, NCOR2, EPRS1, GSTA4, MCM2, HMCN1, GREM1, XK, HDAC9, ABCB7, COMP, THY1, DLG4, CYCS, CAPN10, ECM1, GRIN2A, MAP3K5, LBR, CD44, NHERF1, VEGFD, AQP1, NDUFS8, ADRB1, FGFR1, RPTOR, MT2A, SCARB2, TJP1, HSPG2, HINFP, MT-CYB, MYBL2, NCF2, SPAST, NTRK3, ERBB4, FGF23, CYP2E1, QDPR, SELP, RBX1, INSIG2, DCX, PPP1R1B, GAD1, EYS, SMARCA4, ELANE, SMAD1, ASXL1, TG, CYP27A1, ATP8B1, CEP135, TNFAIP6, MN1, NEFH, PIGP, KARS1, JUNB, TYR, SLC6A14, ITGA5, F9, HLA-A, FMOD, ATP13A2, BCL2L2, BCO2, TFF2, ADRB3, CACNA1H, SFRP4, CASP6, LIFR, HSPA1B, MME, VHL, WNT4, FSHR, PDE6G, TOP2B, RARS1, RGN, NDUFS2, P4HB, BCL2L11, BID, ANKH, ADRB2, CHM, PRDM1, NPM1, PAFAH1B1, PSMD1, SNAI1, MAMLD1, PLAT, RBP1, KCNAB1, MYH2, UMPS, IL2RB, ITGB2, IRS1, GSDME, IL10, CNGA3, ANAPC1, ABCG1, CASP2, CD46, GAL, SERPINA6, USP9X, POSTN, DPP4, NR2C2, AIPL1, H3-3B, GABBR1, H1-5, LZTR1, SRD5A2, EZH2, HAS2, DNTT, TFDP1, SQSTM1, GALNT17, PDE6A, HLA-DRA, ZBTB16, LHCGR, SSTR3, WDR4, GLI2, NFKBIA, CNGB3, CREM, CXCL2, CFHR3, RDH12, FAM161A, MAGEL2, MMP1, ATP1A1, STIM1, TUBB3, TRIM25, ADCY10, SYT1, CDC73, UBB, ENPP1, PGR, BRD4, ANXA5, PRLR, NR5A2, POLR1C, PDGFRA, MYH6, TERF1, FILIP1L, NOTCH4, CRYGC, KMT2E, STMN1, FGG, PRPF31, PIK3CB, AGT, GAS6, MUSK, FGA, UMOD, KRAS, S100A9, GABRB3, H2AC18, DOCK7, ERG, CFHR5, IMPA1, HTR2A, PRKACB, PIWIL1, AFP, LTBP2, MERTK, REG1A, RXRA, APOB, MYD88, FOXM1, GGT1, BARD1, FGFR2, FGF5, MT-ND5, DDIT3, SYN3, RYR1, ABCB1, POLR2L, PLA2G7, PON2, E2F3, PTK2, MFSD8, FGF2, SLC9A6, CNTN1, S100B, HSPA5, PRPF8, SLC25A4, PKHD1, MT-ATP6, HHEX, ITPA, KRT19, NEFL, MYH3, MYO15A, FOLH1, DES, GUCA1A, TNC, GDF15, ALDOB, C8B, DCAF8, KCNE2, IMPG1, RPL31, EIF2AK4, RPS17, PTPRT, VDAC1, CNGB1, FLII, ARR3, HSD11B2, CYP1B1, HBA1, SULT1A1, PLA2G6, LIN28A, RPS6KB1, BMP15, SLC2A3, ARX, MPZ, PRKN, BGLAP, TMPRSS3, IL10RA, APOC1, DKK1, MGST1, KIT, DISC1, RUNX2, GK, RAD51B, FST, CFLAR, F2, COL8A1, SKP1, HIC1, ROBO1, WDR11, SRSF2, IER3, F13A1, PLAUR, ARSA, TYMS, ALOX5, APOC2, DNM1, TPP1, PPT1, NECTIN2, IRF4, AGL, LHX3, TIA1, CALB2, CCNA2, ZMPSTE24, FOSB, PLAU, NEU1, APC2, MVP, RPS15, TCF7, RPGRIP1, IMMT, PRKCA, MMP9, SGCD, SFRP1, NDUFS1, CACNB4, PKP2, NLRP3, AMH, HRAS, SUN1, ADK, IL21, IL17RC, DNMT1, MSTN, GSTM3, ANGPT2, RPGR, MYOZ2, AFF1, PKM, RPS7, RNASEH2B, VIP, ATG16L1, RELA, PDIA3, TECTA, MAP1B, FLNC, GSTP1, ADAMTS1, LMAN1, LRPAP1, TRPV1, TRD, C4A, A2M, C5AR1, PTPRC, SMAD2, PRPF3, DAPK1, GLUL, CCL3, TFF3, EPO, TXNRD2, ACVR1B, SLC2A1, RPS26, ABCA1, MDH2, IL6, VEGFA, UCP1, FOXP2, BMI1, IL4, ACE2, IDS, GRB10, CYP2C19, JPH3, NOX1, ABCA12, POR, CYB5A, SOST, COL1A1, GABRD, SRPX2, UNC93B1, LMX1A, PSEN2, AHR, SHH, HLA-E, PKD1, PLCB1, APOA1, CYP2D6, SYP, STXBP1, LEP, MMP13, NT5E, PHF1, ASTN2, ADM, RPS24, SMAD6, INSR, TSPY1, APC, PDE6B, WHR1, PDPK1, PRDX2, PIK3R1, TFRC, GPX4, NPHP1, PBRM1, HNRNPA2B1, TOP3B, C9orf72, MMAB, ACADVL, POLA1, ALOXE3, PLTP, HAVCR2, EPS8, ADGRV1, TRA, DNMT3A, PMP22, NR1I2, S100A6, CRHR1, CLDN7, AIFM1, CSF1R, NF1, PCBP4, CD14, XRCC5, NPRL3, INHA, DDX39B, PNP, RAE1, CRB1, KLK6, FLT1, MYBPC3, IL33, MBTPS1, GSTT1, RPS6KA3, C3AR1, SLC9A3, APCS, SREBF2, NAT1, RBBP4, SIN3A, UBE2N, RPS3, CDAN1, INHBB, GTF3A, KLK3, MYOD1, NHS, OPN4, CHRDL1, ACVRL1, ARG1, DDC, HNRNPU, GAN, HIVEP3, LMNB1, BAG3, BSCL2, GCGR, RPGRIP1L, BBS9, RARG, PPARG, PGAP3, HSP90AB1, ASCC1, ACTG1, ACTG2, FIG4, KCNA3, F13B, CDK2, PDYN, IGFBP2, RBBP8, SPATA7, CRYGS, XPC, CD3D, PMS1, LDHB, DPAGT1, KCNMA1, RDH8, ASCL1, TREM2, PON1, MAPK11, ADRA1A, GCLM, TUB, ZFPM1, ESRRB, MAD2L1, CSTB, WNT3A, BAK1, AICDA, ANK1, RAX2, MUC4, HSF2, CTBP2, STAT5B, FZD4, SLC18A2, GSTZ1, HSD11B1, PQBP1, SF3B1, PTPN1, IL1RAPL1, ATP5PO, IQSEC2, NUDT1, IL1RAPL2, KL, CHGA, FLNA, NCSTN, GSR, SMAD3, KCNT1, GALT, DHCR24, IGFBP3, TSC2, RAF1, MET, NDP, GRIA2, BRAF, SCN10A, SYNJ1, NOD2, PHC1, REN, SAMHD1, ITGA6, GSN, COX4I1, SNRPN, NR4A1, BMPR1A, KRT12, ASAH1, CSNK2A1, TGFB3, SOCS3, CRP, DRD3, KCNQ4, LIPC, AHSG, OPTN, TFPI, DLK1, CRH, BLM, BCL2A1, BBS10, B2M, PGF, KHSRP, GCDH, ITM2B, MTR, GBA3, CHRNA2, HIF3A, LTF, SCN3A, GABRB1, RPS19, SLCO1B1, FSHB, PIK3CD, GNRH1, FHIT, COL11A1, HMGB1, CDHR1, CBY1, CHRNB2, ABL1, ERCC5, AKT2, CCNA1, GLRB, SOD3, RAMP2, HEXB, ARMC2, CEP152, LIPE, FMO3, KHDRBS1, TNFRSF10D, NFIC, CCL5, PBX1, DGUOK, AUTS2, INHBA, CFP, SLC19A1, DRD4, CGB3, SATB2, FAS, PTTG1, TGFB2, MAP2K2, CACNA2D2, GJB3, ADAMTS9, PRKAR1A, SAXO6, CASP7, HOXB7, RAD52, DDR1, LAMP2, BAP1, ELAVL1, COG2, MGP, IL23A, BCL2L1, IL1B, PRPS1, SYNE2, NR1H4, TPI1, NOTCH2, CTNS, BCHE, EIF5A2, TOMM40, HPGD, MTOR, MASP2, FOXO3, EDA, CDH5, CEBPA, CCN3, LAMC2, ITGB6, ANGPT1, CNTNAP2, PAWR, BIRC3, GABBR2, TUBA1A, CCL21, CXCL12, TOP1, ABCC6, CTSB, NGF, NLRP1, DAB2, CBS, GUCY2D, LRP1, NFKB2, PRICKLE1, SOD2, CYP2R1, MAPK10, HADHB, CCR1, IL12B, RGS4, BFSP1, MLXIPL, CYB5R3, FKBP5, TXNIP, THBD, SLC5A5, CAD, TP53, PEX1, SIRT3, MUC2, NR3C2, TH, SERPINA1, OPTC, TTLL5, GHSR, GALC, NR3C1, PARN, CD3E, PAX2, GMNN, HLA-DRB5, SLC16A12, NAIP, TPH1, MASP1, TET2, MEPE, SCN11A, WNT5A, WWOX, TTR, SPRED1, TF, LGALS1, RCAN1, HDAC3, SLC2A4, BMAL1, MAPK8IP1, KCNJ11, IGFBP4, UNG, MECP2, SLC17A5, ITGAV, SNAP25, CD247, EPHX1, HP, ITGA7, BUB1B, TAP2, F3, MYC, CKS1B, ADIPOQ, ZFP57, SCN1A, APOC3, FADD, PIGA, OPRK1, ACTC1, RPS27, TBK1, CYP4V2, KMT2C, CEACAM1, HERPUD1, GATA3, RASSF1, DLL3, DVL3, THPO, SLC39A4, MTMR2, WFS1, CYP46A1, TBX4, MMUT, MUC7, GRM5, LAMC1, CCR3, CR2, DARS2, ABCA4, ABCB11, CDK5RAP2, CFTR, ATM, OGG1, GABRA1, ZFP36, EXO1, HTR1B, PLG, KEAP1, DHFR, GABRB2, FLT4, CTSK, MUC5AC, FTO, CXCL9, MXD1, CTBP1, NANOG, RTL1, AGRN, CAT, PRDX1, OGT, CFHR1, PKD1L2, GRHL2, PTCH1, BICRA, SIRT6, RHO, PCMT1, RHEB, UFD1, GDNF, SLC16A2, TMPO, CDK6, EPHA2, NPPA, ANK2, ERCC3, TXNRD1, ADAR, EIF2AK3, ZFPM2, SLC13A1, OPA1, TONSL, EPHA3, CCK, CHCHD10, PLCG2, UCHL1, PPARGC1A, KCNQ2, CHRFAM7A, CEP63, HOXC4, DDR2, TBX21, EDAR, RBM10, PVALB, CD55, PER2, LAMB3, HUWE1, FABP2, IFNG, TRPM1, ITGA2, SDHA, ICAM1, DNAAF4, CSTA, YWHAQ, PDHA1, CETP, ITIH4, KRT10, MGMT, HDAC4, TUFM, MT3, CTSD, LAMB2, NDUFS3, PCSK9, GAMT, MED13, NTHL1, LACTB, PTH, CSNK1E, PROS1, GSS, NTN1, AARS1, MDM4, TLR9, PARP1, PRRT2, JAK2, UBQLN1, IFNB1, THBS1, FN1, PICALM, NBN, MDM2, ADAMTSL1, GDF5, CEBPB, LAMA4, HSPB8, HPRT1, COL17A1, HTR3A, SDHD, NHLRC1, ESR1, BMP7, HLA-B, LDLR, GDF11, MAPK7, PEG10, TBP, CDK1, SOX6, NRL, KCNB1, TIMP2, DRD1, THRA, NDUFB9, STAT2, RAMP1, CACNA1A, HJV, GPT, ZNF335, SAG, MT-ND2, THBS4, SCN1B, ACTA2, ADSL, GALNT3, GNAO1, DYNC1H1, ARMC9, MYH7, PAX4, PRKAA2, KCNJ1, GJB2, JAK1, CALR, ALPP, GSTA1, HCRT, GLI3, RPS27A, SNW1, HLA-DQB1, INSL3, SMS, SERPINB2, PRODH, SELL, CALCR, CX3CL1, HACE1, CACNA1C, CYP27B1, DST, KRT18, HMOX1, LMX1B, TP63, PALB2, RPL11, SPTBN2, RELN, ACTB, HBP1, ELP1, BAD, CASP1, TGFB1, EXT2, WNT3, PMS2, NONO, KMT2A, CRYBB2, TBR1, YBX1, CHEK2, HSPA1A, IL12A, MEF2C, CHRNA7, COL1A2, SCN5A, MYOC, CLDN14, ZEB2, PAX7, ATG5, ANG, MICA, CRYBA1, EGR2, GATA1, PIK3CG, MYOCD, MED13L, PMCH, C4BPA, VCP, COL9A3, ACP5, GPR143, GCK, NSD1, GJA1, TMEM70, AKR1B1, CDH1, EGF, ROR2, LMNA, BBS1, VDR, BAZ2B, ID3, PLAG1, CARS1, ADH1B, CLCNKA, PSAP, MFRP, BSG, HGF, CTNNA3, FASLG, LRP6, STIL, EPM2A, HMGCR, BGN, GLB1, MIF, MPO, E2F1, TGFA, DBH, HSD3B2, UCP2, ADCYAP1, HCN1, CRYAA, UFSP2, AGBL5, TEK, PLA2G4A, PNPLA3, AVP, TMEM114, XDH, GPHN, IGF2BP2, DLD, INPPL1, MYBPH, FADS2, AKAP9, CCNB1, CD9, ILDR1, IL1R2, DYRK1A, PROCR, RPS29, APP, LPL, ETS1, GALNS, SKI, GFPT1, POLG, GAST, MAT1A, KRT1, F10, COL4A1, MT-ND6, ADAMTS4, PAX6, CXCL10, COL2A1, MBD2, ISG20, PPP1CA, PDGFRB, ARNT, GATA6, ARSB, SST, TOP2A, SLC6A2, ABCC2, PRKCD, CHI3L1, HNF4A, IRAK1, EDNRA, HSP90AA1, PPM1D, TFAM, PDE4D, USP7, CFD, ELN, TNFRSF10B, EIF2AK2, TGFBR2, MAP3K1, H4C5, TOR1A, GADD45A, IGFBP5, CC2D1A, TNFRSF1A, APOH, ENO1, RARA, SERPINA3, OPN1LW, PDCD1, PRNP, CA2, SNTA1, ITPR1, PRKAB1, PPARD, UNC5C, SORT1, PPP2R2B, MMP10, TYROBP, FAAH, AIF1, TSHR, KITLG, ORAI1, FOXP3, MAOA, COL9A1, SETBP1, SMARCA2, ATP1A2, CCN2, IRS2, FBLN5, NOX4, MAX, MYO6, DMBT1, CX3CR1, ERBB2, KISS1R, SZT2, RPL15, KCNN4, PINK1, LOX, ERCC4, RYR2, FBXO7, FANCC, LPA, MAF, CHCHD2, KISS1, MBL2, POLD1, PLOD1, AGK, SRF, IL23R, CRYAB, PTPN6, AR, CDKN2A, RNASEH2C, PIN1, KLLN, HMOX2, RREB1, TK1, CHD7, RAG1, SP7, BCKDHA, HSP90B1, IL1R1, E2F2, MT-CO1, ELK1, TK2, CLCNKB, KRT14, CNTF, HSPB1, ROCK1, MEN1, THRB, CAMK1D, KDM1A, LARP7, COL6A1, BRCA1, CEP57, SRY, RPS15A, SMARCD1, KCNJ5, RPL23A, NUP133, DMXL2, C8A, FBLN1, CD28, GPX1, RASA1, PPARA, CASR, ENG, RELB, P2RY12, HLA-DRB1, FKTN, NID1, ERCC2, DNAH8, FOXK1, CDKN2B, GRN, APOD, COL18A1, HCFC1, CRY1, XRCC1, GTF2H2, MC2R, ERBB3, BRCA2, MSRA, IKBKB, NSUN2, OPRM1, MAP2K1, GRB2, TUSC3, CYBA, RORA, PRKDC, GC, CHAT, ALDH4A1, IL9, SFRP2, MAPK14, IGF2R, FAT4, CXCL8, GALK1, NTRK1, UCP3, PRKCB, TYMP, PROM1, ACO1, C3, SMPD1, ATP7A, RPL21, CLN6, SLPI, ACE, ABCA7, HDAC2, PIK3R2, DNMT3B, BTD, YAP1, CYP11B2, NELFE, AMACR, XBP1, CSNK2B, ESRRA, RBMS1, ELOVL4, NOS1, FOXO4, ACP1, CHMP2B, HK2, CDK5, TFAP2A, TNNT3, MYH9, MAP3K7, GZMB, CAV1, TP53BP1, CPT2, NEDD4, EPCAM, MTHFR, CGB5, APOA5, CDH13, DAG1, UGT1A7, C1S, P2RX7, XPA, VPS35, NLRP12, BMP4, SPTAN1, FADS1, SBDS, FBXW7, CLDN5, GSTO1, SEC23B, GUSB, SMAD9, C11orf65, MMP2, SOS1, FGF1, CASP3, TSPO, MYBPC1, ADA, GNE, TGM2, ALDH18A1, BCL2, RETN, IQCB1, RACK1, PPARGC1B, ESR2, RTN4R, NR1H2, FANCE, CASK, AQP2, IL16, C1QTNF5, VEGFB, SLC45A3, LTA, ASPN, SKP2, POMC, EEF2, CCHCR1, GJA3, MEIS2, GJB6, TLR4, FUS, STAT5A, ABCC8, IER3IP1, ESRRG, HDAC1, IL2RA, RP2, SLC1A3, NOS3, HOXA5, ACHE, SCN4A, PROC, S100A8, MEF2A, DNAJB2, FMR1, SOX4, G6PD, NR4A2, ASPM, WDR62, CLN3, SGCB, PPIG, NDUFS6, CLU, EXOSC3, POLB, CCR6, LCK, NTF3, PON3, SERF1A, CSNK1D, COCH, SRD5A1, MSH6, SCN8A, AFF2, CD80, USH1C, ASH1L, RTN4, CIT, CNR2, CLIC5, MCM5, DNMT3L, ADA2, MCL1, CTCF, CDK7, CCKBR, TNFAIP3, TRRAP, RPS6KA1, PARK7, SOD1, AURKA, RPE65, VGF, KNG1, TINAGL1, B3GLCT, WRAP53, ALMS1, CFHR4, COL10A1, TGFBR1, SP1, SLC25A12, UBE3A, TNFRSF13C, TDRD7, UGT1A1, CDH23, EDN1, LGI1, SLC9A1, FASN, AEBP1, DRD2, ALB, HMGA1, NCAM1, DLX5, LTBP3, FURIN, DIABLO, UBA5, ID1, SLC6A3, EIF4EBP1, ALOX12B, VEGFC, CBFB, EIF2S3, RTEL1, TPO, DEK, SCN9A, TULP1, LSS, ADIPOR1, XIAP, PRDM5, CCL20, COL4A3, YWHAZ, LOXL1, CNR1, RBPJ, CDKN1C, PDX1, STAT1, PLEK, CEL, ZIC3, CES1, EP300, HTRA2, LAMB1, PLAGL1, SPARC, TWNK, YWHAE, TBC1D24, JAG1, HNRNPA1, TNNI3, ATF1, AGTR1, WNK4, GHRL, MPP1, HSF4, FYN, IDH1, LOXHD1, KCNQ1, GNB3, PLN, TRAPPC9, TBX2, CTNND2, POLE, ARID5B, MBD5, KAT5, ABCB4, APOA2, FOXO1, GAD2, GJA5, SLC18A3, CYP3A4, CLCN2, ITGAL, GFAP, DSPP, MTTP, IL13, DAO, NR2E3, PSMB8, TCF4, NRXN1, HESX1, ISL1, CHUK, RPA1, SLC26A4, PNKD, XRCC6, PPP1R13L, PLIN1, TRPS1, CTF1, AP5M1, ALDH2, PTPN22, TREX1, ACTN3, AGPAT2, CYBB, IL3, TLR2, MAPRE2, SLC4A4, GSK3A, RUNX3, SMAD7, SIRT1, IFNA2, PSMC2, U2AF1, ERCC6, ADCY5, SURF4, CBL, SYNGAP1, SHC1, SRC, EPOR, ABCC1, FAH, CYP2C8, FGF10, BIRC2, IL15, MSR1, RPL5, FECH, ATXN2, FBN2, ADORA2A, MMACHC, NDRG2, ING1, FOXP1, FOS, TCF12, GPNMB, SLC6A1, DHPS, HLA-C, APEX1, NDUFS4, SCD, SLC6A4, RAD51, MBTPS2, IL6R, PRDX5, GHRHR, PITX2, HMGA2, RAPGEF1, KAT2B, STING1, GAPDH, PTMA, TAF1, GHRH, DAOA, TGM5, TGM1, CKB, RPS20, PRKD1, SLC40A1, IRF6, BMP6, STK11, NFE2L2, BUB3, SOCS2, MXI1, SHBG, SMAD4, KCNA2, UBE2I, IRF1, HTRA1, PRRC2A, TNF, PSEN1, SLC1A2, CEP290, POU5F1, DCN, SPRTN, NOTCH1, TAFAZZIN, IFIH1, SESN2, NME2, ENO2, ITGAM, DMD, PER3, LIPH, NGFR, KCNQ3, ZNF148, UTRN, PEX5, DCDC2, VCL, CASZ1, NTRK2, CYP4F2, FCGR3B, SCN4B, CREB3L1, CTSL, CENPE, PRKG1, AGXT, RBP4, HIP1, RARS2, SIK1, BEST1, IL7R, RPS28, ANK3, TERF2, HTR2C, TXN, ZFP36L1, CCNT1, CYP11A1, LIM2, AQP4, BIRC5, APBB1, LCN2, H1-2, CRAT, SLC26A2, TEAD1, FGF7, ALOX12, DCT, PNPLA1, CTSA, POLR2B, CUL7, C4BPB, LRRK2, RP1, ODC1, APPL1, IL33R, ALG13, FRG1, SLC4A11, RIGI, BLOC1S1, PRSS50, GRM1, PDE5A, TP73, IGF1, CEACAM6, KDR, FLT3, HBB, BECN1, CCL11, GLP1R, PRKAA1, CREB1, FOXC2, TACR1, PCSK1, SUMO1, CD40, CYP2C9, MAP2, CS, F11, ULK1, MT-CO2, MFN2, CDC42, CP, NUDT6, ANKK1, ZIC1, ANKRD11, CD40LG, NCOR1, C9, GSK3B, PIGQ, FCRL3, KLC1, CYP17A1, SRCAP, AIRE, HSPA8, PPP3CA, TARDBP, MUC6, COQ7, TPMT, SNCG, NFAT5, EZR, CYP19A1, PTPN11, RPL18, PNPLA6, IFNAR1, LGALS3, ECE1, GCKR, CSF1, IL1RAP, PCNA, CFI, MCCC2, CAPN1, EXT1, CGA, NDRG1, TWIST1, RGR, DSC2, SCARB1, BIN1, COX5A, OSM, MATN3, SND1, NSDHL, ASS1, SLC29A3, FOXN1, EIF6, NFKB1, EEF1A1, STAT3, TDG, DCC, CYLD, NFKBIL1, COMMD1, KLRK1, SIX2, PER1, CCNF, EPAS1, CCBE1, SIRT2, SLC6A8, CAMK2G, RBP3, SERPINE1, TRIM8, NPHS1, COL4A2, SEMA3A, TUG1, CCL26, FGF21, FSCN2, HFE, ALAS2, MAPK3, CD38, PDGFA, TCF7L2, SKIC2, RAD51C, HTR1A, EEF1A2, PABPN1, ARCN1, SIRT7, ST3GAL3, EIF2S1, NAT2, DBN1, ICOS, NECTIN1, NRP1, CPAP, CANX, AKR1C3, CCNE1, CD79A, PF4, ITGA4, GRP, APOA4, MAOB, FHL1, FGB, IBSP, CTNNB1, DEFB1, RFX5, MED12, FCGR2A, ERCC1, BMP2, CYP2B6, GDF9, SDHC, DLG1, GBA1, CCL2, CD34, APOL1, AP3B1, MITF, NES, TSN, SHANK3, GUK1, ACO2, GNAT2, IMPG2, NOTCH3, EIF4E, IGH, SLC5A7, CHD2, MAPK1, LONP1, SERPINH1, POU2F1, PAH, TNFRSF11B, BUB1, TCF3, PNKP, MYO7A, CYP3A7, AGER, GPER1, BCOR, RRM2B, CXCR4, TJP2, PDGFC, ZNF711, EGFR, HSF1, CASP9, CREBBP, SNCA, NPHS2, PCDH19, TRPV4, H4C16, MED1, NEUROD2, VWF, POU4F1, ELAVL4, JUND, KCNJ8, REST, MAG, TNFRSF1B, HSPA9, CFB, HSD17B10, TPP2, CD86, STAR, PHOX2B, HELLS, ZNF469, GUCY2C, TNXB, GRIN2B, FLCN, OCA2, STX1A, PSIP1, NOG, SIGMAR1, CPA6, KCNA1, KCTD7, TFCP2, MAPK8, PTX3, KLF5, CCR5, IFNA1, DGCR8, MKI67, PRICKLE2, RPL27, SPTBN1, MDC1, CUX1, PLCG1, POU4F3, TNFRSF10A, TTPA, PLP1, NRG1, PSMA6, LIN28B, CCNE2, ORC1, NEK2, SLC11A2, PML, OXTR, TFF1, ELAC2, HSPB2, GRK1, TSLP, SOX2, CDKN1B, ALPL, TRIOBP, TLR3, CD59, IL1A, SOX9, SERPINC1, EFEMP1, IL6ST, NCOA3, EPHX2, CRX, PDGFB, SHOX, KCNE1, PRKCQ, BRIP1, KNL1, GH1, PIK3CA, PTGIS, AGRP, ATR, DVL1, RAPSN, NIPA1, CCR7, CACNA1G, RPS10, PCDH15, SAMD9, SERPINF2, CCL17, LRAT, ID4, OTX2, CYP3A5, MT-ND1, ADAM9, INS, KIR2DL4, NTS, CFH, PAPPA, WRN, SI, CYP1A1, KCNT2, CXCL1, NR5A1, IL18R1, NXNL1, ELOC, ALOX5AP, SLC30A8, CST3, EGLN3, PRL, DDB2, ID2, IL17A, THADA, RHOA, VCAM1, SLC1A1, KRT77, ITGB3, MMP7, RIPK1, TTN, DICER1, BDKRB2, EFEMP2, ASPH, MPLKIP, USH2A, GTF2I, MT-ND4, COL11A2, MAPT, ANXA1, CDC37, FGFR3, PTK2B, SELE, TRG, MSH3, NRF1, AKT1, CCR2, MVK, PLA2G2A, NDUFV2, TLR6, MBP, RBBP5, SPR, IDH2, ADAM10, C1QA, BCR, RCVRN, CDKL5, LEPR, DPYD, NSD2, SERPING1, GCG, RBFOX3, KIF5A, DRD5, CAMK2A, KRT8, RAD54L, POT1, RLBP1, NDN, IDE, DOCK8, ZAP70, SACK1H, IAPP, IL18, RNASEH2A, MYCN, SCN2A, GTF2H5, FHL2, LIF, PTEN, NAGLU, MUC5B, IL2, MMP20, EHMT2, SPP1, GRIN1, IGFBP7, TRAPPC10, RICTOR, VPS13B, CDKN1A, OXT, KCNH2, NPC2, ITGB1, MRE11, RS1, KRIT1, AREG, YY1, ETV6, TCP1, FBN1, DNM2, PTH1R, NDUFV1, HPSE, HERC2, TRAP1, UBC, ACSL4, MC4R, ATF4, GHR, LRP8, CDKN3, SALL1, NEK3, FOXC1, CRYGD, ANXA2, GATA4, KANSL1
Column: 12885_2026_16534_MOESM1_ESM.xlsx-Table_S2-ID

Paper: PMC13732848 (part 2 of 3)
